Paper: PMC11885605
Source: Rummagene, which extracts columns of genes from supplementary tables. Genes are given as human symbols even where the study used another organism, and not in the table's order.

Column: 41598_2025_Article_89695.nxml-Table_1-Type
Genes (7): F3 F5 F10 F12 F8 F11 F7

Column: 41598_2025_Article_89695.nxml-Table_2-Function
Genes (10): F7 F9 F8 F10 F3 F5 F11 F12 F2 ATP5PF
